Paper: PMC7574896
Source: Rummagene, which extracts columns of genes from supplementary tables. Genes are given as human symbols even where the study used another organism, and not in the table's order.

Column: mmc10.xlsx-Table_S9-Unnamed_1
Caption: See also Tables S8 and **S9**  Table S9. The Results of One-Way ANOVA for the 11 Potential Biomarkers Prioritized by POC-19, Related to Figure 6
Genes (11): CFI CETP AZGP1 S100A9 PI16 CRP SERPINA3 ORM2 ORM1 FETUB LCP1

Column: mmc4.xlsx-Table_S3-Unnamed_1
Caption: and 2 SARS-CoV-2 mature peptides or proteins were quantified in at least one sample (**Table S3**)  Table S3. The Normalized Expression Values of Human Proteins and SARS-CoV-2 Mature Peptides/Proteins Identified from Cohorts 1 and 2, Related to Figures 2 and 4
Genes (905): YWHAZ TWF2 LASP1 SETDB2 TBCA ARPC4 PSME2 CLIC4 CDH13 SNTG2 PTPRJ TGFB1 OLFM1 ANGPTL8 CFI ERP29 OAF GC NEDD8 LTF SAA4 PSMA3 PSMB5 CST6 PDIA6 ST3GAL1 PFN1 ANG CSTB CSPG4 CNN2 CSMD2 LBP CA2 LAMB1 GP1BA PDIA4 SERPINB1 COL5A1 DAB2IP YWHAG C1R SERPING1 S100A6 RAB6B DUSP3 MED13 SCAI FRY MINPP1 FAM20C PGK1 PFKM UGGT1 HSP90B1 P2RY6 KRT9 MICALL2 FBP2 AK2 CPB2 NID1 CFL1 ERAP1 CFHR3 XIRP2 RAB39A CD109 BPGM GRIP1 FRMPD1 FHIP2A FCGR3A STMN1 F8 PSMB10 AOC3 G6PD CAPZB PGD P4HB ACTR3 HSPG2 PAPLN ALDOB TYMP TOPBP1 RNH1 APOA5 CD58 ACAT2 TFPI GSTP1 IGFBP4 VIM TAGLN NAP1L1 SERPINC1 ILK AMY2B ALDH2 DDX23 CRTAC1 APOA2 RAP1B C4BPA IDH1 RELN ACTB C4B BST1 GPX3 HMOX1 AGT SLC3A2 EEF1G ALAD IGFALS PLA2G2A PDE5A ST6GAL1 SMC1A CP LAMB2 PSMA5 SLC43A2 RSU1 PRDX2 FAM222B THBS4 PRKACB ARPC5 ALDOA C16orf46 PROX1 TKT CAMP FBN1 NRCAM PLTP GPI DNAH5 ADAMTS13 SH3BP5 HLA-C TGOLN2 PPBP ING2 PDIA3 LAMA3 IHH NCAM1 SERPINB6 CDH6 PEBP1 ACTN1 CHD1 LYZ MSLN TGFBI CRISP3 WARS1 GLIPR2 PRAMEF7 ITLN1 BPIFB1 S100A4 PCM1 HOMER1 CEP295 ENO1 PRDX1 B2M TBCB ADIPOQ TMSB4X AGAP1 HGFAC DPT CPN2 FIG4 MASP1 N4BP3 LMNA VMO1 ACAA2 LTBP2 PRRC1 FBLN1 H6PD H3C15 FBLN5 MDH1 MYL6 YWHAB RGS10 CFHR2 LPA SAA1 A2M GGH FCGR3B GPLD1 C1S FSCN1 CNTN3 IGL TXNDC5 CLEC11A PSMB6 EIF4A2 MMP9 SAR1A NSFL1C PODXL REG3A HPD FERMT3 GDI2 PSMA2 VASN YWHAH SLC25A15 TSN COL12A1 PTPRF BIN2 VCAM1 PYGL CTSS ARPC1B CRYZ SUMO4 GANAB C1orf56 JCHAIN RAB27B CD14 ORM2 ELF1 IL1RAP IGFBP7 SBSN SUZ12 SIGLEC5 ALB NAGLU MMP19 LTA4H TPM3 SHH PARVB CAVIN2 CD2 CCT8 SNED1 HSPB1 MYL9 RAB7A PTPN18 PSMA4 COL6A2 SLPI IL18BP HAMP C1QC CAP1 APOB CES1 BMP1 SELENBP1 ANGPTL6 LILRA1 MIS18BP1 PSMA7 CFHR1 TNXB FCN3 NRP2 COL3A1 ACTN4 TFRC PPL TPI1 APCS SERPINA3 SRC VASP VPS13A SCGB1A1 PEPD TPM4 EZR TNC VWF DHX29 PSMB7 DBI MTPN PTPRZ1 C2 MEGF8 BIRC6 SERPINA10 H1-4 CCDC17 PTPN6 VCL DSG2 ARHGDIB VTN APOC1 RAB14 CSRP1 FAH MPIG6B HNRNPC RAB8A ART4 GLUD1 COL6A3 CDH5 CAST DBNL HCLS1 CCDC158 COL1A1 SHBG CNTN1 AK1 MYL1 HSPA8 IPMK FBP1 INPP5D PCBP1 HSP90AA1 PTGDS CPN1 SPAG6 DBH HP COLEC11 NANP PGLYRP2 ELF3 ENO2 KMT2A ARHGAP4 LRRC8D PIP4K2A HCN3 SELP ITGB3 MAT2B APOD LRPPRC ART3 STX7 ECM1 ACAA1 NEO1 BID FHAD1 ANTXR2 LRG1 PTMA ARPC2 UNC13D CFD RP1 PI4KA CENPF RAC1 ICAM3 HABP2 MAPRE1 AMBN CMPK1 GAPDH HEG1 HBA1 NPEPPS CACNA2D1 CSF1R SAA2 PCK2 CALM3 ANPEP INHBC MMP2 PDCD5 RFPL4AL1 FKBP1A SLC38A10 EPHX2 UBE2N ALDOC TUFT1 APOC2 SFTPB FUCA1 SPARCL1 RAB11A ITGA2B PSMB9 ST13 VNN1 NAPA ACTG2 APP TGFBR3 APOL1 OGN PCYOX1 LILRA3 CDC37 MRC1 PFKP TUBB UBR4 RANBP2 MB CD163 OIT3 LMAN2 PSME1 RAB4A RPS14 HSPA5 KRT1 FHL1 APOF EIF2S1 C8B PLXDC2 LTBP1 HSPA1A NPC2 GNPTG UBA1 COLEC10 CHI3L1 IGLL1 MMRN1 ITIH3 TCHH DMKN LAMP1 ITIH1 KIF16B ICAM1 SERPIND1 CTSZ RBP4 MTHFD1 C6orf120 ATAD2 ARF5 FSTL1 IGFBP6 CORO1A PCSK9 CDH2 ASL POLK HYAL1 HLA-B DPP4 TF GMFG TUBA1C PIGR ORC2 MBL2 MDN1 TPM2 ABI3BP SERPINA7 MYLK FCN2 C1QA CTTN ITIH2 SERPINE1 LMAN1 COL18A1 TRIM3 B4GAT1 NAP1L4 DNM1L INHBE ADAMTSL4 ANXA7 SERPINA5 FN3KRP TXN HYOU1 RALB SFTPA1 FLT4 ATF6B NIF3L1 KLKB1 DAG1 CAPZA1 EEF2 PON3 PLD4 GYPA KLHL10 EXT1 RAB11B WBP2 HLA-A BRCA1 S100A9 VSIG4 FABP4 MED12L PRDX6 DDT PIK3IP1 BASP1 LAMC1 CA1 SFTPD APOC4 CDC42 FGG LMNB1 TAGLN2 FCGBP COMP PPIA RAC2 PTPN13 SELENOP IGFBP2 EEF1A1 CCDC172 PLEK F11 PTPRG ROR1 MNMIP1 IL6ST FAM120B SOD1 CAT LCP1 CTBS PRSS1 HBG2 CYB5D2 RAN LOC102724971 CFHR5 MCAM MYH11 PRG4 AHNAK SERPINF2 ACY1 PDLIM1 MERTK ABRAXAS2 SND1 MMRN2 CPS1 ENG YWHAE TUBB1 F7 EHD1 C1QB GNB1 CALR KNG1 PON1 BCHE COL6A1 NME2 FCRL5 ACTR2 MST1 PTPRM PCNT CFP C4BPB OSMR PKM KRT10 MXRA5 VCAN F2 ADA2 RYR2 SPP2 FGL1 S100A12 PSMB8 PLIN4 ADARB1 MASP2 MT1X TMSB10 OTUB1 PI16 TIMP1 IGF2 CST3 AZGP1 CALU F13B GSTO1 CFH KRT2 SEPTIN6 BHMT NEMF FGA PLXNB2 F9 CEP192 KLF12 CD5L LGALSL ITGAD CLU NUMA1 C8G APOE MAPK8IP3 CASP3 MSN TRIM33 PSMB4 GPAT3 NEXN GSR UMOD F5 MAN1A1 GSN ISLR IGFBP1 CLIC1 SELL F13A1 ANTXR1 PTMS MAN2A1 CDH1 PTX3 ARRB1 IZUMO4 SPO11 ACSS3 TALDO1 SERPINA1 HPX ITIH4 SEPTIN2 TTR LGALS3BP SH3BGRL3 TPM1 C6 ACSL6 SRGN LDHB PSMB3 CENPI RASGRP2 C5 RARRES2 RMDN2 PSMB1 MAPK14 DCXR ERP44 S100A8 CDHR5 MEI4 SNCA CHL1 PLG LILRA2 NCLN TGM5 ADAMTS4 SMOC1 HTRA1 PROS1 AMBP RTN4RL2 CA3 CD99 NUCB1 BTD ANXA3 IGFBP5 BTN2A2 NECAB2 PZP PGAM1 ZMYND11 LUM HBB CD248 MPO HRG AFM GOT1 HSP90AB1 IGFBP3 ITGAX SERPINA2 HPSE MGAT1 PTPRS RNASE4 TXNDC15 SERPINA4 PLA2G7 A1BG FGB SNAP23 PCMT1 PYGB C1RL LAP3 ATRN EFEMP1 HARS1 GOLM1 CNDP1 ITGB1 FUCA2 FAP CALD1 PRPF8 FETUB GPT CAPZA2 CHGA THBS3 SLC2A1 B3GNT8 SERPINF1 MYL12A ENPP2 CD44 OTC DMD SOD3 ZYX CCDC90B THBS1 APOA4 SEC23IP SORD PSMD9 VPS13D TIMP2 IKBKE ORM1 TLN1 EHD3 ATF6 RNASE1 SERPINA11 WDR1 ITGAM LRRC8C CAPNS1 ALCAM SPOCK3 PF4 RAB1B PTK2B QSOX1 CILP2 FYTTD1 CTSB MGP ERCC4 DPEP2 C4A ANXA11 SERPINA6 SPP1 SOD2 LGALS1 TTN PIP4K2C NHERF1 BLVRB MMP14 PNP VPS16 FLNA HBD CETP APOA1 GPNMB CRP MAPK1IP1L APOM TKFC ATP6V1A ASGR2 CCT2 SLC4A1 PSMB2 PRAP1 UGP2 APEH HPR ALDH1A1 IL1R2 CAPN1 IGF2R ESD NOTCH2 C9 B4GALT1 PNPLA8 ARHGAP1 ARHGDIA CEP152 MADCAM1 CENPE C8A PCOLCE LCN2 PARK7 CCDC88A ERAP2 F10 ANXA5 GDI1 PPIB AHSG PROC MBP APMAP SPARC SPTA1 LGALS3 CBS COTL1 CCDC27 POSTN CD93 LAMA2 LCK PVR HK1 ADGRF5 AGRN CTSF PSMA6 C7 GSS SFN LRP1 ICOSLG PCDH12 APOC3 ADAMDEC1 GP5 NRP1 LDHA PDLIM4 MYH9 CFB C3 PRKCSH PROZ ANGPTL3 CCDC148 FCHSD1 SSC5D PSMA1 F12 APOH BOLA2 TUBB4B LCAT CORO1C LPL CDHR2 VCP DKC1 YWHAQ CLEC3B CTSD MOB1A TUBA4A TEDC2 GRB2 FN1 PLXNB1

Column: mmc5.xlsx-Table_S4-Unnamed_1
Caption: was obviously reduced in M group compared with S or F group (Figure S2A; **Table S4**)  Table S4. Proteomic Data of Differentially Expressed Proteins in Cohort 1, Related to Figure 3
Genes (165): IGFBP3 CCDC172 C4B SHBG KRT9 ABI3BP MST1 PLG GPLD1 BCHE AFM S100A9 PSMA3 S100A8 YWHAE SOD3 KRT10 SH3BGRL3 TGOLN2 PON3 TPI1 APOH C4BPB AZGP1 APOA4 CD109 SAA2 VTN TNC HPR TAGLN2 AMBP COLEC11 CFL1 ITIH2 HP LUM PCYOX1 FGG THBS1 SAA1 APOC2 PI16 IGFBP5 HSPA8 FGA TRIM33 NPEPPS PLXDC2 SERPINA7 ALDOA ORC2 LDHA CFH ADAMTS13 CFHR5 APOA1 CLEC3B MINPP1 CETP TNXB LAMP1 LGALS3 TUBB1 SERPINA5 SERPINF2 FGB UGP2 CD5L FCN2 LDHB CDH13 PGK1 SPARCL1 APOC1 MDH1 PON1 APOL1 A2M PSMA5 CFHR2 ALDOB F9 CRP ORM2 VWF ANTXR1 DBH YWHAZ CD44 SPP2 TIMP1 PF4 CRISP3 FN1 IGFBP2 ATRN CFI GSN LTA4H LCAT MSN S100A4 IGFALS PROC APOF CFHR1 PTPRG LMAN2 ENO1 JCHAIN RAB7A NID1 COLEC10 ORM1 DPEP2 TTR PLTP PPBP COMP ACTB CFP GAPDH KNG1 LCP1 PCM1 ADIPOQ APOC4 CA2 COTL1 SERPINA6 LMNB1 CNDP1 LRG1 SERPIND1 GSTO1 APOC3 HSP90AA1 TFRC CNTN1 TLN1 SELL F13A1 NCAM1 ITIH1 CRTAC1 SERPINA3 CFHR3 ITIH3 C9 FETUB HABP2 FGL1 CD163 SERPINA4 RSU1 GANAB PRAMEF7 ITGB1 APOA2 GP1BA VPS13A RBP4 PRDX6 ARHGDIB
